Paper: PMC11348851
Source: Rummagene, which extracts columns of genes from supplementary tables. Genes are given as human symbols even where the study used another organism, and not in the table's order.

Column: RA-014-D4RA04990J-s001.pdf-1-Atom_4
Genes (5): C12orf57 C5 C6 C7 C9

Column: RA-014-D4RA04990J-s001.pdf-1-Atom_5
Genes (7): C12orf57 C2 C3 C4A C6 C7 C9
